Paper: PMC7211544
Gene lists read by software from the paper's tables and supplementary files (Rummagene). Names were converted to human gene symbols, whatever the organism studied; row order is not kept.

Column: v1.xml-Table_2-Gene
Genes (14): CACNA2D3, CCL21, CD19, CHRNA1, COL11A1, COL17A1, COL6A6, FCER2, FGF5, MMP2, MMP3, PGC, SFRP2, WNT2
